Paper: PMC4295881
Gene lists read by software from the paper's tables and supplementary files (Rummagene). Names were converted to human gene symbols, whatever the organism studied; row order is not kept.

Column: pcbi.1004047.s004.docx-0-Gene_Symbol
Caption: described in [23] was assessed using high throughput real-time PCR as described in [24]. **S2 Table**  Description of the target genes investigated.(DOCX)  Click here for additional data file
Genes (218): CTSB, LEP, ACADM, PNPLA3, CD9, AACS, MMP19, CD14, DGAT1, ECHDC3, OSBPL9, AGPAT1, PGM1, CYYR1, ETFDH, PRKAR2B, PCK2, SIRT1, MARCO, ATF3, NRIP1, VEGFA, CD48, SPP1, ALDH6A1, CKB, MT1E, ME1, C3AR1, NUP62, NDUFB8, VGLL3, ATP5F1A, EIF2B1, ATOX1, ECHDC1, MECR, HADH, INHBB, FSTL1, HMOX1, MMP9, GIT2, ROBO3, IL10, NCEH1, SLC19A2, PHYH, PKIG, LPIN1, GAPDH, PKM, EXOC1, GPD1L, IRS2, SRP9, LDLR, LGR4, FADS1, PEX11A, IL1RN, SLC4A4, ABHD5, C1QC, CST3, TXNDC5, WDR1, IGF1, SCARA5, PSMC4, CCL2, LPCAT1, CD52, ENO1, ACTR3, TMEM135, SCD, PGK1, ACACB, EN2, CTH, PCCA, SLC35H1, TWIST1, FTH1, C1QA, CTSZ, LOXL2, CDK2AP1, SLC2A4, AQP1, THRSP, BCAT1, MAPK3, PFKM, GPT2, CD68, E2F4, ARPC1A, ECI1, LOXL1, FN1, TCEAL8, DNAJC13, CCL19, C1QB, NDUFA9, TLE5, IRS1, EIF4A1, IFI30, BCKDHB, FGF2, NOMO1, CCL18, RNH1, AZGP1, TUBA1A, HP, ANG, TDRD7, CIDEA, SH3BGRL, KIT, OXSR1, ELOVL5, LIPE, CERS2, LOX, BTBD7, CSF1R, GHR, SFRP2, C2, MCM3, FBP1, PC, PCK1, CSTB, PDHA1, PNPLA2, CIDEC, LDHA, ACOX1, IDH1, ACSL1, PELP1, TPM3, FCER1G, MDH2, ITGB2, LAPTM5, GYS1, GPT, CCND1, ACAD9, CARHSP1, PECR, CES1, MEST, FASN, RAC1, NFKB2, SNTB2, CFL1, HCAR2, PGAM1, KLB, LY86, AQP7, ARF3, COX7C, MAOA, HSDL2, CDKN2C, DGAT2, ALDOB, TPST2, CD163L1, CCL3, ADH1C, SREBF1, ATP8A1, HLA-A, LILRA6, CYCS, ENO3, PLA2G7, FADS2, CD163, HK1, MRC1, AP2M1, RPN1, ACSS2, EHD4, MS4A6A, THBS4, DNASE2, ETFA, LILRB3, PFKFB1, TPI1, IL4R, ALDOC, GATM, ECI2, SPTAN1, LIPA, ITGB5, MS4A7, FCGBP, POP4, IRF5, UQCRC2, ACAT1, PWP1, ADHFE1
